Paper: PMC5698286
Source: Rummagene, which extracts columns of genes from supplementary tables. Genes are given as human symbols even where the study used another organism, and not in the table's order.

Column: Table_1.XLSX-Supplementary_Table_S3-Supplementary_Table_S3_Number_of_peaks_over_the_Igκ_locus
Caption: Click here for additional data file
Genes (10): TCF3, IRF4, IKZF1, EBF1, YY1, PAX5, CTCF, SMARCA4, RAD21, MED1

Column: fimmu-08-01550.nxml--Feature
Caption: are available in the GEO repository; details including accession numbers are listed in Table **1**  Publicly available next generation sequencing datasets utilised in our studyNuclear RNADHS (DNaseI hypersensitivity)H3K4me1H3K4me2H3K4me3H3K9acH3K27me3CTCFRAD21P300PAX5YY1PU.1MED1EBF1IRF4E2ABRG1IKAROS
Genes (11): PAX5, RAD21, IRF4, EBF1, SMARCA4, IKZF1, TCF3, SPI1, MED1, YY1, CTCF
